Gene lists read by software from the paper's tables and supplementary files (Rummagene). Names were converted to human gene symbols, whatever the organism studied; row order is not kept.

Genes (676): ABCD1, ABLIM1, ABO, ABRAXAS1, ABTB3, ACSM3, ACSS2, ACTN1, ACVR1B, ACVR1C, ADAMTS17, ADD2, ADM2, ADPRHL1, ADPRM, ADSS1, ADTRP, AEBP1, AFAP1, AFF3, AGBL2, AGMAT, AIF1, AIG1, AJAP1, AK5, AKR1E2, ALDOC, ALOX12B, ALOXE3, ALS2CL, ANKDD1B, ANKK1, ANKRD18A, ANKRD26, ANKRD31, ANKRD55, AP3M2, APBA2, APBB1, APOM, APP, ARFGEF2, ARHGAP32, ARHGEF11, ARL17B, ARMCX4, ARMH1, ARRDC2, ASB13, ATF7IP2, ATG9B, ATP6V1G2, ATP8A2, ATXN7, ATXN7L3B, AXIN2, BACH2, BAG3, BBS5, BCAR3, BCL2, BCL7A, BCL9, BDH1, BTBD8, C12orf42, C20orf204, C9orf40, CA6, CABYR, CACHD1, CACNA1H, CACNA1I, CACNB2, CADM4, CAMK4, CAMSAP2, CAND2, CCDC102B, CCDC106, CCDC110, CCDC141, CCDC144A, CCDC150, CCDC169, CCR7, CCT6B, CD4, CD55, CDCA7L, CDCP1, CDK20, CDK5R1, CDKN1B, CDON, CEACAM4, CELA1, CENPV, CEP68, CES4A, CFAP263, CFAP70, CFAP73, CFAP92, CFAP95, CFP, CHD3, CHD7, CHMP7, CIART, CKAP4, CLCN2, CLEC18C, CLMB, CLMP, CLN5, CLTRN, CMTM8, CNKSR2, CNN3, COL18A1, COL5A2, COL6A1, CPVL, CRABP2, CRB3, CSAD, CSGALNACT1, CSRP2, CTSF, CTSL, CUBN, CXCL16, CYB5R5, CYP2U1, DACT1, DBH, DBNDD1, DCBLD2, DCHS1, DDC, DENND5A, DHDH, DHX32, DIP2B, DIXDC1, DLGAP3, DNA2, DNAAF10, DNAH6, DNAJC30, DND1, DNM3, DNMT3B, DOK6, DPEP2, DPYSL4, DRC4, DSC1, DYNLRB2, ECRG4, EDA, EDAR, EEA1, EEF1B2, EEF1G, EFHD1, EGR1, EIF1AY, EIF2S3, EIF3E, EIF4B, EIF4EBP3, ENPP2, EPB41L3, EPB42, EPHA1, EPHA10, EPHB4, EPHB6, EPHX2, EPPK1, ERBB3, ERMN, F8A2, FAM117B, FAM120C, FAM13A, FAM153A, FAM174B, FAM178B, FAM186B, FAM216A, FAM229A, FAM229B, FAM3B, FAM86B1, FANCB, FBLN7, FBP1, FCGRT, FHDC1, FHIP1A, FHIT, FHL1, FLNB, FLT1, FOXP1, FSBP, FSCN3, FSIP2, FSTL3, GAS2, GCAT, GCOM1, GGT7, GIPC3, GJC3, GLIPR1L2, GLS2, GNAI1, GNG7, GNG8, GOLGA6L9, GP1BA, GP5, GPA33, GPC2, GPR137C, GPR150, GPR157, GPR160, GPRASP1, GPRASP2, GPRC5B, GRAP, GRAPL, GRID2IP, GRM2, GSTM2, GSTM3, GSTO2, H1-7, H4C6, HAPLN3, HAVCR1, HBB, HDAC11, HGD, HID1, HIPK4, HKDC1, HNRNPA1L3, HOOK1, HPX, HRH2, HSBP1L1, HSD17B14, HSF2BP, HSPG2, HYKK, IFNGR2, IFT56, IFT70A, IGF1R, IGSF9B, IL24, IL4R, IL6ST, IMPDH2, INF2, IRS1, IRS2, ISM1, ITGA6, ITIH4, ITPKB, KANK1, KCNAB3, KCNH2, KCNIP2, KCNIP4, KCNQ1, KCTD3, KIAA1958, KLF3, KLF5, KLF7, KLF9, KLHDC8B, KLHL29, KLHL3, KLHL6, KRABD2, KRT18, KRT72, KRT73, KRT74, LCLAT1, LDHC, LDLRAP1, LEF1, LEKR1, LEPROTL1, LGALS3BP, LGMN, LHPP, LIAT1, LIMS2, LIPT2, LKAAEAR1, LMNTD2, LMO7, LNP1, LRP1, LRP6, LRRC37A, LRRN3, LY6G5B, LYPD3, LYRM7, LZTS3, MADCAM1, MAL, MAML2, MAML3, MAN1C1, MAST4, MC1R, MCMDC2, MCUB, MEGF6, METAP1D, METTL16, METTL27, MICU3, MID2, MINDY1, MLLT3, MMD, MME, MMEL1, MMP28, MPP1, MPP7, MPZ, MSH4, MTMR7, MTR, MTUS1, MYCBPAP, MYH10, MYL5, MYO15A, MYOT, MYZAP, NAALADL2, NAP1L3, NBEA, NBPF1, NBPF20, NBPF9, NDFIP1, NDRG2, NEK8, NET1, NEURL2, NEXMIF, NFKBIZ, NFRKB, NKD1, NLRP6, NME4, NME9, NMNAT3, NMT2, NOG, NOP53, NOSIP, NOTCH4, NOXA1, NPHP1, NPM1, NR3C2, NRCAM, NRTN, NUDT12, NUTM2D, OBSCN, OCM, OCRL, OOEP, OPLAH, OR3A2, OSBPL10, OSCP1, OTUD7A, OXNAD1, OXT, PABPC1, PABPC4, PAICS, PALS1, PAPPA, PCBP3, PCMTD2, PCSK5, PDE3B, PDE7B, PDE9A, PDK1, PDZD2, PELI1, PGM3, PHF2, PIK3IP1, PIPOX, PKIA, PKIG, PLAG1, PLCL1, PLEKHB1, PLXNA1, PNMA3, PNPLA7, POLR1E, POLR2M, PPARGC1B, PPFIBP2, PPP1R3E, PRKAR1B, PRKCA, PRKD1, PRKG2, PRKN, PROCA1, PRRT1, PRRT4, PRXL2A, PTGES3L, PTGIR, PTK2, PTP4A3, PVR, PXYLP1, PYGM, RAB25, RAB30, RAB3A, RAB3GAP1, RAI2, RALGPS2, RAPGEF4, RASA4, RBAK-RBAKDN, RBM11, RBMS3, RCAN3, RCN3, RECQL5, RENBP, RETREG1, RFPL2, RGMB, RGPD5, RGPD8, RGS10, RGS12, RGS5, RHCE, RHPN1, RIC3, RNF138, RNF144A, RNF157, RNF175, RNF212, RNFT2, ROBO3, RPAP1, RPL21, RPL22, RPL32, RPL36A, RPL4, RPL41, RPL9, RPS13, RPS14, RPS3A, RPS4Y1, RPS5, RPS6, RPS6KA2, RPS6KL1, RSKR, RSL1D1, RWDD2A, SARAF, SARDH, SARM1, SATB1, SAXO2, SC5D, SCML1, SCNN1D, SDK2, SEC14L2, SEMA4G, SERHL2, SERINC4, SERINC5, SESN3, SETD1B, SFMBT1, SGTB, SH2D4A, SH3BGR, SH3RF3, SH3YL1, SIDT2, SIRPB1, SLC16A10, SLC16A2, SLC16A5, SLC22A17, SLC22A23, SLC22A31, SLC36A4, SLC39A2, SLC40A1, SLC44A5, SLC4A5, SLC5A2, SLC7A8, SLC8B1, SLC9A3, SLC9B1, SMARCA1, SMIM10L2A, SNN, SNPH, SNX9, SORCS3, SOX12, SOX4, SOX6, SPA17, SPACA6, SPATC1L, SPDYE2, SPEG, SPIN3, SPINT2, SPMIP6, SSBP2, ST13, STAP1, STK31, STKLD1, STX16, SUGCT, SULT1B1, SUN3, SUPT3H, SYCE1, SYDE2, SYNE4, SYNGAP1, TAF4B, TAFA2, TAL1, TATDN1, TBC1D32, TBC1D3L, TCEA3, TCERG1L, TCF7, TEAD2, TERT, TESK2, TESMIN, TESPA1, TGFBR2, THNSL2, TIAM1, TIGD1, TINCR, TJP3, TLCD4, TLE2, TLN2, TMEM123, TMEM191B, TMEM220, TMEM25, TMEM272, TMEM91, TMIGD2, TNFRSF10D, TNFSF8, TNK1, TOB1, TOP1MT, TPCN1, TRABD2A, TRIM31, TRIM58, TRIP10, TRO, TRPC1, TSEN2, TSGA10, TSHZ2, TSPAN6, TTN, UBE2E2, ULK2, UPK3B, USP53, USP6NL, VIPR1, VSIG1, VSIG10, WDR27, WFDC3, WNK3, WNT7A, WTIP, WWC2, XKR9, XRRA1, YPEL2, ZBTB20, ZC4H2, ZCCHC14, ZCWPW1, ZDBF2, ZDHHC9, ZEB1, ZER1, ZFP2, ZFP69B, ZFYVE9, ZMAT1, ZNF10, ZNF157, ZNF169, ZNF248, ZNF324B, ZNF433, ZNF467, ZNF483, ZNF516, ZNF518B, ZNF540, ZNF546, ZNF552, ZNF563, ZNF606, ZNF629, ZNF658, ZNF662, ZNF670, ZNF681, ZNF772, ZNF783, ZNF784, ZNF789, ZNF8, ZNF844, ZP3, ZSWIM1, ZXDA, ZXDB
Column: pnas.2116427118.sd08.xlsx-Sheet1-Cluster_10

Genes (806): ABCB4, ABCD2, ABCG2, ABRA, ACE, ACRBP, ACTL10, ACTL6A, ACVR1, ACVR2A, ADAM19, ADAM23, ADAMTSL5, ADARB2, ADCK1, ADGRE1, ADSL, AGBL5, AHR, AHRR, AIM2, AIRE, AKIRIN1, ALAS1, ALOX5, ALS2CL, ANK3, ANKLE1, ANTXR2, ANXA1, ANXA2, ANXA5, AQP3, ARFGAP1, ARHGAP15, ARHGAP6, ASF1A, ASNS, ATG9B, ATP11A, ATP6V1G2, ATP8B2, AXIN2, B3GALT2, B3GNT3, B3GNT8, B3GNT9, B4GALNT3, BAIAP3, BAK1, BBS12, BCDIN3D, BCL2L15, BCL7A, BEST4, BET1, BEX3, BIRC3, BLK, BMP4, BOLA2, BRD3OS, BRSK2, BTBD19, BTLA, BYSL, C12orf60, C14orf119, C16orf54, C16orf95, C1GALT1C1, C1orf115, C2orf15, C3orf52, C6orf47, C8orf88, CACNA1I, CACNA2D4, CACNG8, CALHM2, CAMSAP3, CAPG, CAPN11, CARD6, CASKIN1, CASP6, CASP8AP2, CBR1, CBR3, CBY1, CCDC127, CCDC167, CCDC184, CCDC3, CCDC34, CCDC51, CCNI2, CCR10, CCR2, CCR4, CCR6, CCR8, CCR9, CD200R1, CD28, CD4, CD40LG, CD80, CD82, CD86, CDC42BPA, CDC42BPB, CDC42EP4, CDK20, CDKL3, CDKL4, CDRT4, CDS1, CELSR1, CENPK, CENPQ, CENPS-CORT, CEP112, CEP19, CEP89, CEP97, CERS3, CETN3, CFAP36, CFAP45, CFH, CFP, CGAS, CHST7, CIAO3, CILP2, CISH, CLC, CLDN12, CLDN7, CLIC5, CLMP, CLU, CNIH4, CNKSR1, CNTNAP1, COA4, COL4A5, COL5A3, COL9A3, CORO1B, CPA5, CPAMD8, CPTP, CR1, CR2, CRIP1, CRIP2, CRYBG2, CRYBG3, CSF2, CSF2RB, CSGALNACT1, CSTF1, CSTF2, CTAG2, CTAGE4, CTSA, CTSB, CXCR3, CYB561, CYP24A1, CYP27B1, CYP2J2, CYP4B1, CYP4F12, CYP4F22, CYSLTR1, CYSLTR2, DCAF12, DCTN5, DCTPP1, DDX43, DEGS1, DEPDC7, DGKA, DHRS12, DHX58, DIP2C, DIPK1A, DLEC1, DLGAP1, DMTN, DNAJC25-GNG10, DOHH, DPY19L4, DUSP16, E2F2, EDA, EDN3, EEF1AKMT1, EEF1AKMT3, EEIG1, EEPD1, EFNA3, EGLN3, EIF4A3, ELAPOR1, ELFN1, ELK3, ELOVL4, EMC9, EMILIN2, EMP1, ENDOD1, EPHA4, EPHB6, ESAM, ESPN, ESYT1, EVC2, EVI5L, EXD2, F11R, F12, F2RL1, FADD, FADS2, FAM110A, FAM241B, FAM50B, FAM53A, FAM86B2, FANK1, FAR2, FAS, FBLN5, FBLN7, FBXL13, FBXL16, FBXL8, FBXO48, FBXW9, FCAMR, FCER1A, FGF9, FHL1, FKBPL, FLT3LG, FLVCR2, FNBP1L, FNDC8, FNTB, FUT7, FXYD1, FXYD7, FZD6, FZD8, G0S2, GALE, GALM, GALT, GAS2L1, GAS6, GBP1, GBP6, GCA, GCK, GCNA, GCSAM, GDPD5, GEMIN6, GIMAP1, GIMAP2, GIMAP4, GIMAP5, GIMAP7, GIMAP8, GINS3, GLB1, GLB1L, GLB1L3, GNB1L, GNPNAT1, GP6, GPAT3, GPR146, GPR15, GPR155, GPR171, GPR183, GPR55, GRAP, GRPEL2, GRWD1, GSKIP, GSTK1, GSTM1, GTF2E1, GTF2IRD1, GTF2IRD2, GTSF1, GYPA, H2BC17, H3-7, H3C13, HAP1, HAPLN3, HAUS1, HCAR1, HCCS, HCN2, HEATR3, HINFP, HKDC1, HLF, HNRNPLL, HPCAL4, HS3ST3A1, HSD11B1, HYAL2, HYLS1, ICAM2, ICOSLG, ID3, IFI27, IFI27L1, IFNAR2, IGFBP3, IL11RA, IL17RB, IL2, IL23A, IL2RA, IL5RA, IL6R, IL7R, IL9R, INAFM1, INPP4B, IPO4, IQCC, IRF5, ISM1, ITGB1, ITSN1, JAM3, JAML, KALRN, KBTBD3, KBTBD4, KBTBD7, KCNA2, KCNK6, KCNK7, KCNN4, KCP, KCTD12, KCTD15, KCTD6, KDF1, KIAA0040, KIAA0825, KLF5, KLHDC9, KLHL22, KLHL34, KLHL6, KRT1, KRT17, KRT7, KRTAP5-2, KRTCAP3, KYAT3, LAMA2, LARGE2, LDHB, LGALS1, LGALS3, LGALS3BP, LHB, LILRB3, LIMK2, LIMS2, LIPE, LMCD1, LMNA, LOC102724023, LOXL1, LPAR6, LRG1, LRP11, LRRC56, LRRC8C, LRRN1, LRWD1, LST1, LTA, LTB, LTC4S, MAD2L1, MAD2L1BP, MAGI3, MAL, MAMLD1, MAMSTR, MANBAL, MANEA, MAP1A, MAP3K21, MAST4, MATCAP2, MB21D2, MCC, MCEE, MCF2L, MCF2L2, MCOLN3, MCRIP2, MDGA1, MEAK7, METTL18, METTL27, MFAP1, MGST2, MICALL2, MID1IP1, MINDY1, MINPP1, MMP25, MORC2, MORN3, MPL, MPZL3, MRC1, MRPL17, MRPL35, MRPL39, MRPL58, MRPS18B, MSANTD4, MSH3, MTCP1, MTX1, MYC, MYO1C, N4BP3, NAA80, NAXD, NCBP2L, NCF4, NDRG1, NDRG2, NDUFAF1, NECAP2, NEFL, NEIL3, NEURL1, NHLRC4, NHSL2, NIBAN2, NID1, NINJ2, NIPAL3, NLRP9, NMNAT1, NOP2, NOS3, NOSIP, NPDC1, NPIPB6, NPIPB8, NPM2, NR1I2, NR2F6, NRIP3, NRN1, NT5E, NUBP1, NUDT12, NUDT2, NUDT6, NXN, OCLN, OR3A2, OR3A3, OR4D1, PAAF1, PACRGL, PAICS, PANK1, PAPOLB, PAQR8, PARS2, PCBD1, PCDHGB1, PCGF1, PCK2, PCNA, PDCD1LG2, PDF, PDGFB, PDZD7, PELI3, PERP, PFKFB4, PFKM, PGLYRP2, PHETA2, PHF23, PHLDA2, PI16, PIH1D2, PINLYP, PKD2, PLAGL2, PLAUR, PLEK2, PLEKHA7, PLEKHH2, PLGLB1, PLP2, PLS1, PLSCR3, PLXNA4, PM20D1, PMCH, PNLDC1, PNMA1, PNMA3, PNP, POP1, PPA1, PPFIBP1, PPP1R2C, PPP4R4, PRDX1, PRDX3, PRDX4, PRKAB2, PRKCI, PRKG1, PROX2, PRRT1, PRSS16, PRSS53, PSD3, PSMA8, PSMD5, PSPN, PTGDR2, PTGER2, PTPN13, PTPRO, PUDP, PYCR2, QNG1, QTRT2, RAB20, RAB25, RAB33B, RAB34, RAB36, RAG1, RAI14, RAPH1, RARG, RASSF2, RBM14, RBX1, RCBTB2, REDIC1, RFC5, RFPL2, RGPD1, RGPD4, RGPD6, RGS16, RGS9BP, RHBDD3, RHBDL1, RHOD, RHOXF1, RIMBP3, RIMBP3B, RIMOC1, RIOX2, RIPOR3, RLN1, RLN2, RNASET2, RNF144B, RNF182, RNF214, RNF32, RORC, RPP38, RPP40, RRS1, RTKN2, RTN4R, S100A10, S100A11, S100A2, SACK1E, SCAMP5, SCGB3A1, SCO2, SDCBP2, SDR42E1, SELP, SENP8, SERPINI1, SFXN2, SH2D3A, SH3BP5, SHTN1, SIGMAR1, SIRT4, SIT1, SLAMF1, SLC16A3, SLC17A3, SLC18A2, SLC1A5, SLC22A3, SLC25A10, SLC25A24, SLC25A25, SLC25A30, SLC25A43, SLC27A2, SLC35A1, SLC35C1, SLC38A5, SLC40A1, SLC48A1, SLC4A5, SLC61A1, SLX1A, SMCO4, SMIM1, SMIM11, SMIM33, SMIM35, SNAI3, SNAPC1, SNED1, SNX20, SNX24, SNX25, SNX7, SOCS3, SOX6, SPAG8, SPDYE3, SPESP1, SPINT1, SPON1, SPTBN5, SSH3, ST6GALNAC1, STARD5, STAT5A, STBD1, STING1, STMN3, STPG1, STXBP1, SUSD3, SUSD4, SWSAP1, TACO1, TAGAP, TARS2, TBC1D2, TBC1D3B, TCAIM, TCEAL2, TCTN2, TDRD12, TEFM, TESPA1, THAP10, THBS3, THEM4, THNSL1, THOC3, TIAM1, TIFA, TIMM10, TIMP1, TIPE2, TIRAP, TJP3, TLCD5, TMEM102, TMEM123, TMEM14A, TMEM14C, TMEM178B, TMEM186, TMEM187, TMEM200A, TMEM204, TMEM25, TMEM272, TMEM35B, TMEM45B, TMEM60, TMEM67, TMIE, TMTC2, TMTC4, TNF, TNFRSF10A, TNFRSF13C, TNFRSF25, TNFRSF4, TNFSF10, TNFSF13B, TNNC2, TNS1, TRADD, TRAF1, TRAF3IP2, TRAPPC2B, TRAT1, TREX1, TRIM16, TRIM2, TRIM21, TRIM32, TRIM47, TRIM69, TRIP6, TSPAN18, TSPAN2, TTC21A, TTC33, TTC9C, TUFT1, TVP23B, UBOX5, UBXN11, UFSP1, UGGT2, USP10, USP46, UXS1, VASH1, VIM, VIPR1, VKORC1, VMAC, VPS45, VSIG1, VWA5B1, WBP2NL, WDCP, WDHD1, WDR3, WDR53, WDR86, WDR89, WNT10A, WNT7A, WWC1, XG, XRCC4, YAE1, YARS2, YJEFN3, YPEL4, ZBTB3, ZBTB9, ZC2HC1A, ZCCHC8, ZDHHC11B, ZDHHC14, ZG16B, ZKSCAN4, ZNF117, ZNF133, ZNF20, ZNF212, ZNF223, ZNF239, ZNF304, ZNF311, ZNF324B, ZNF329, ZNF382, ZNF41, ZNF416, ZNF419, ZNF432, ZNF530, ZNF543, ZNF550, ZNF576, ZNF764, ZNF786, ZNF799, ZNF879, ZP1
Column: pnas.2116427118.sd08.xlsx-Sheet1-Cluster_11

Genes (1150): ABCB10, ABCB6, ABCC5, ABHD17A, ABI3, ACKR1, ACOT2, ACOT4, ACSF2, ACTL10, ACTL7B, ACTN4, ADAM15, ADAP1, ADCY9, ADGRB1, ADGRB2, ADGRG1, ADGRG5, ADHFE1, ADIPOR2, ADRB2, AGAP1, AGAP3, AGO1, AGO4, AGPAT4, AGTPBP1, AHNAK, AKR7A3, AKT1, ALAS2, ALDH1B1, ALDH2, ALDH8A1, ALKBH1, ALPK3, AMOT, ANKRD13B, ANKRD29, ANO7, ANO8, ANXA1, ANXA2, ANXA4, AOPEP, AP4E1, AP4M1, APLF, APOBEC3C, APOBEC3G, APOBEC3H, APOOL, ARAP2, ARAP3, ARF3, ARHGAP10, ARHGAP26, ARHGAP35, ARHGEF28, ARHGEF39, ARHGEF5, ARIH2, ARL4D, ARL8A, ARMC2, ARPC2, ARRB2, ARSD, ASCL2, ATAD3A, ATE1, ATG2A, ATL1, ATL3, ATMIN, ATP1A3, ATP1B3, ATP2A3, ATP2B4, ATP8B3, AUNIP, AURKC, AVPI1, AXIN1, AXL, B3GALNT2, B3GAT1, B3GNT2, B3GNT4, B4GALNT1, B4GALT2, B4GALT5, BCL2L11, BCL9L, BCLAF3, BCORL1, BCR, BFSP1, BGLAP, BHLHE40, BIN2, BLOC1S1, BLOC1S3, BMERB1, BMP8B, BMPR2, BOLA2B, BOP1, BPGM, BTBD17, BTBD18, C11orf21, C12orf75, C15orf61, C1orf116, C1orf122, C1orf159, C1orf21, C4orf50, C6orf136, C8orf88, CAB39L, CABLES2, CACNA2D2, CACNB1, CADM1, CALM1, CALR, CAMK2N1, CAMP, CAP1, CAPN2, CAPNS1, CARD19, CARM1, CARMIL3, CARNS1, CASP8, CAST, CASTOR2, CASZ1, CCDC112, CCDC12, CCDC186, CCDC38, CCDC42, CCDC50, CCDC71L, CCDC73, CCDC81, CCDC89, CCL28, CCL5, CCNB3, CCNE2, CCNF, CD226, CD244, CD274, CD300A, CD300LB, CD320, CD3G, CD52, CD63, CD72, CD8A, CD8B, CD93, CD99, CDADC1, CDC14B, CDCA8, CDH17, CDHR2, CDK3, CDKN1C, CELF6, CELSR2, CENPS, CEP78, CEP89, CERCAM, CES1, CFAP141, CFAP251, CFAP73, CFAP91, CFC1, CFH, CFL1, CFLAR, CHI3L2, CHPF, CHST10, CHST11, CHST12, CHTF18, CHUK, CIDEB, CIMAP2, CKLF-CMTM1, CLCF1, CLEC16A, CLEC2B, CLEC4E, CLIC3, CLP1, CLTB, CMKLR1, COG8, COL6A2, COLEC11, COLGALT1, COLGALT2, COMMD7, COMP, CPD, CPLANE1, CPNE8, CR1L, CRACR2A, CREBBP, CRIP1, CRY1, CRYBB1, CSGALNACT1, CSGALNACT2, CST3, CST7, CTBP1, CTIF, CTNNA1, CTNS, CTSD, CTSG, CTSK, CTSW, CX3CR1, CXCR1, CYBA, CYP3A5, CYP46A1, DAG1, DAPK2, DCAF10, DCAF5, DCLRE1A, DDX20, DDX47, DEFA3, DENND1A, DGCR8, DHRS4L2, DHX29, DHX34, DIAPH1, DIP2A, DLG3, DLG5, DLK2, DLX4, DMWD, DNAAF9, DNAH10, DNAH11, DNAJC1, DNMBP, DOCK5, DPY19L1, DPYSL2, DRC9, DSTN, DTD1, DUOXA1, DUS1L, DUSP8, DVL1, DYNC2H1, DYNC2I1, EBF4, EDDM13, EFCAB12, EFCAB5, EFHD2, EFNA3, EFNA5, EGLN1, EHD3, EIF1AD, EIF4EBP1, EIF4EBP2, EIF4G3, EIF5A2, ELF4, ELOVL6, EMB, ENC1, ENDOD1, ENPP4, ENPP5, ENTPD7, EPB42, EPDR1, EPHX4, EPOP, ERBB2, ERICH2, ERP27, ERRFI1, ESR2, ETV2, ETV5, EVA1C, EVC, EXTL3, F2R, F8A1, FADS3, FAH, FAM131A, FAM131B, FAM167B, FAM169A, FAM193A, FAM228B, FAM24B, FAM53B, FAM8A1, FARP2, FASTKD3, FBN3, FBRSL1, FBXL14, FBXO11, FBXO32, FCGR3A, FCHO2, FCRL6, FCRLA, FECH, FEZ1, FGD6, FGF11, FGFBP2, FGFRL1, FGL2, FGR, FHAD1, FIGNL2, FLNA, FMNL1, FNDC10, FNDC3B, FOXJ2, FOXO3, FOXP2, FOXP4, FRAT1, FRMD8, FSIP1, FTCDNL1, GAB3, GADD45B, GAL3ST2, GALNT10, GALNT3, GALNT6, GALNT8, GAS7, GCH1, GDE1, GDPD5, GFI1, GFPT1, GK, GK5, GLB1L2, GLB1L3, GLIPR1, GLIPR2, GLUL, GMFB, GNAL, GNAO1, GNL2, GNLY, GNPTAB, GOLGA6L4, GOLM1, GPAA1, GPLD1, GPR137B, GPR141, GPR142, GPR153, GPR27, GPR75, GPRASP2, GPSM1, GPT2, GRAMD1C, GRAMD4, GREB1, GRK4, GSAP, GSC, GSR, GTF2IRD2, GTF3C4, GZMA, GZMB, GZMH, GZMM, H2BC13, HAMP, HAUS3, HBB, HBD, HBM, HBQ1, HCFC2, HCN3, HCRT, HCST, HDIP1, HEATR5A, HECTD2, HECTD4, HES6, HEYL, HIGD1A, HIRA, HIVEP3, HLA-B, HLA-C, HLA-DPA1, HLA-DPB1, HLA-DRB1, HLA-DRB5, HOOK3, HOPX, HOXB4, HOXB9, HOXC4, HOXC5, HS1BP3, HS6ST1, HSDL1, HTR2B, ICA1L, ICE1, ICMT, IDH2, IER5L, IFIT1B, IFIT2, IFITM2, IFNLR1, IFT122, IFT22, IFT52, IGHMBP2, IKBKG, IKZF2, IL12A, IL17RC, IL18BP, IL20RB, IL5RA, IL7, ILRUN, INHBA, INO80, INPPL1, INTS15, IQCE, IQGAP1, IQSEC1, IQSEC2, ITCH, ITGA5, ITGAL, ITGAM, ITGB1, ITGB2, ITGB7, ITPA, ITPKC, ITPRIPL2, JAG2, JAKMIP2, JAZF1, JMJD6, JOSD2, KBTBD2, KCND1, KCNMA1, KCNT1, KCTD11, KCTD2, KDM2B, KDM4D, KHDC1, KHK, KIAA0232, KIAA0930, KIAA1671, KIF13B, KIF19, KIF21A, KIFC3, KIR2DL3, KIR3DL2, KLF10, KLF11, KLF3, KLHL15, KLK14, KLLN, KLRC2, KLRC3, KLRC4, KLRC4-KLRK1, KLRD1, KLRK1, KRTAP12-3, KRTAP16-1, LAG3, LAIR2, LAMP1, LANCL3, LATS2, LCN2, LCP1, LDB3, LDLRAD3, LGALS1, LGALS2, LGR6, LILRB1, LINGO4, LITAF, LLGL2, LMNB2, LMOD3, LMTK1, LPCAT1, LPP, LRFN2, LRFN3, LRRC24, LRRC27, LRRC28, LRRC34, LRRC4, LRRC46, LRRCC1, LRRFIP1, LSP1, LSS, LTB4R, LTBP4, LY6E, LYAR, LYN, LYSMD1, MACF1, MACIR, MAD2L2, MADD, MAGED4B, MAMLD1, MAN2C1, MANEAL, MAP3K10, MAP3K6, MAP4K5, MAPK9, MAPKAPK2, MASP2, MAST2, MATK, MBD3, MBNL2, MBNL3, MCEMP1, MCTP2, MCU, ME3, MED15, MED25, MEF2B, MEF2D, MEGF9, METRNL, MEX3D, MFN2, MGAT4B, MICAL2, MICALL2, MICB, MIOX, MISP3, MLF1, MMAB, MMP23B, MOB2, MOB3B, MORN1, MPPE1, MRPL10, MRPS6, MSN, MT1E, MT2A, MTMR2, MTSS1, MTSS2, MUC12, MVB12B, MVK, MXD4, MXRA7, MYD88, MYH9, MYO19, MYO1F, MYO1G, MYO6, MYO9B, MYOM2, MYRIP, NAA40, NACC2, NAGS, NAP1L5, NAPB, NAPG, NBEAL2, NCALD, NCAPD3, NCBP2AS2, NCKAP1, NCOR2, NCS1, NDC80, NDUFB7, NEU4, NF2, NFATC2, NFATC3, NFIB, NHERF1, NHSL2, NIBAN1, NICN1, NIPAL2, NKG7, NMRAL1, NOMO3, NOTCH1, NPC1, NPHP4, NPIPB12, NPRL2, NPRL3, NPTX1, NR1D2, NRBP2, NRIP2, NTAN1, NTHL1, NTNG2, NUAK1, NUMBL, OASL, ODC1, ODR4, OGFRL1, OPTN, ORC1, OSBPL5, OSBPL7, OSGIN1, OTOF, P2RY2, P2RY8, PACS2, PADI6, PAK6, PALLD, PAPSS2, PARD6G, PARP8, PATL2, PAX8, PAXX, PCBD2, PCBP4, PCDH1, PCED1A, PCGF2, PCP2, PCYT2, PDCD1LG2, PDE5A, PDGFRB, PDIA3, PDZD4, PDZD8, PDZK1IP1, PEA15, PEBP4, PELO, PEPD, PERP, PEX11A, PEX5L, PFN1, PGAM5, PGAP6, PHACTR4, PHEX, PHF2, PHF21A, PHLPP1, PHLPP2, PI4K2A, PI4K2B, PIERCE1, PIF1, PIGZ, PIK3R5, PIP4K2A, PIP5K1C, PIWIL2, PKN3, PLA2G2C, PLAAT2, PLAAT3, PLCB2, PLCE1, PLEK, PLEKHA1, PLEKHA5, PLEKHF1, PLEKHG3, PLEKHM1, PLEKHO2, PLXNA2, PLXNB1, PLXND1, PODN, POFUT3, POFUT4, POP7, PPARA, PPM1L, PPP1CA, PPP1R13L, PPP1R14C, PPP1R26, PPP2R2B, PPP3CC, PPP4R1, PRADC1, PRELID2, PREP, PREX1, PRF1, PRKCB, PRNP, PROCA1, PROCR, PROK2, PRR19, PRR4, PRR5, PRR5L, PRRC1, PRSS23, PRSS36, PRX, PRXL2C, PSTPIP2, PTCH1, PTGES3L-AARSD1, PTGR3, PTMS, PTPRE, PTPRJ, PTPRM, PXN, PYHIN1, PYROXD2, PZP, QPRT, QTMAN, RAB11FIP3, RAB11FIP4, RAB11FIP5, RAB27B, RAB2A, RAB33A, RAB37, RAB40B, RAB5IF, RAI1, RALGDS, RALGPS1, RAP1B, RAP1GAP2, RAP2A, RAP2B, RAPGEF1, RASSF1, RASSF4, RBFOX3, RBPMS2, RCAN2, RDH10, RELL1, REPS2, REXO1, RGS3, RGS9, RHAG, RHBDF2, RNF135, RNF166, RNF19B, RNF213, RNPEPL1, RPL39L, RPS4Y1, RPS6KA1, RPTOR, RPUSD2, RRAD, RSPH10B, RTEL1, RTL6, RTP5, RUNX3, S100A10, S100A12, S100A2, S100A4, S100A6, S100P, S1PR5, SAA1, SAAL1, SACK1H, SAMD3, SANBR, SAR1A, SARS2, SBF1, SBK1, SCAF4, SCARF2, SCD, SCD5, SCP2, SCRIB, SCUBE3, SDC4, SDF2L1, SEC11C, SEC31B, SEMA4B, SEPTIN4, SEPTIN8, SERPINE3, SETBP1, SETD1A, SGCD, SGCE, SGSM1, SH3BGRL3, SH3BP2, SH3RF2, SHB, SHLD3, SHOX2, SHPK, SHROOM3, SIPA1L3, SIX5, SKAP2, SLAMF7, SLAMF8, SLC14A2, SLC16A4, SLC17A3, SLC1A7, SLC27A1, SLC27A3, SLC2A8, SLC2A9, SLC30A1, SLC35D4, SLC35F4, SLC35G2, SLC38A10, SLC43A2, SLC47A1, SLC4A1, SLC4A4, SLC4A7, SLC61A1, SLC66A3, SLC6A3, SLC9D1, SLCO4C1, SMAD3, SMAD5, SMAD7, SMIM18, SMKR1, SMN2, SOCS7, SORBS1, SORCS2, SORT1, SOX13, SP7, SPATS2, SPDYE5, SPECC1, SPHK1, SPIN4, SPON2, SPTBN4, SRD5A3, SRPK2, SRRT, SRXN1, SSBP3, SSBP4, SSH1, SSX2IP, ST8SIA6, STARD4, STK32C, STK33, STK40, STOM, STX11, STX8, SULT2B1, SUN2, SUSD1, SYCP2, SYNE1, SYNE2, SYNGR1, SYNM, SYT11, SYT5, SYTL2, SYTL3, TAC4, TACSTD2, TAF4, TBC1D13, TBC1D30, TBC1D3K, TBKBP1, TBX21, TBX6, TCF3, TCF7L2, TDRD1, TENM1, TENT4A, TEPSIN, TESC, TESK1, TEX9, TFCP2L1, TFDP2, TFEB, TFR2, TGFBR1, TGFBR3, TGFBR3L, THEMIS2, THRA, THSD8, TIAM2, TIGD5, TK2, TLE3, TLN1, TLN2, TLR3, TM4SF19, TM6SF1, TMCC2, TMCC3, TMEM109, TMEM117, TMEM119, TMEM176A, TMEM191B, TMEM214, TMEM240, TMEM242, TMEM244, TMEM255A, TMEM273, TMEM44, TMEM52, TMEM59L, TMEM63C, TMOD1, TMX4, TNFRSF1B, TNNI2, TNRC18, TP53I11, TPBGL, TPM3, TPRG1, TPST2, TRAF6, TRAM2, TRIM24, TRIM3, TRIM37, TRIM58, TRIP13, TRIP4, TRPC4AP, TRPV3, TSEN54, TSHZ3, TSKU, TSPAN2, TSPAN9, TSSK6, TSTD2, TTC16, TTC38, TTLL1, TTYH2, TUBB3, TUBB4A, TUBGCP3, TWSG1, TXNDC5, UAP1, UBE2E3, UBE2F, UBE2Q1, UBFD1, UBL4A, UBR2, UBXN7, UBXN8, UCK2, UEVLD, USB1, USF2, USP13, USP27X, USP28, UTP25, VARS2, VAV3, VCL, VDR, VIL1, VNN2, VPS18, VPS26B, VPS9D1, VWA3A, WASHC5, WDTC1, WEE1, WFS1, WHAMM, WIPI1, WWC3, XPNPEP2, XPO7, XRRA1, XXYLT1, YPEL1, YWHAQ, ZACN, ZBED4, ZBP1, ZBTB3, ZBTB34, ZBTB38, ZBTB8A, ZC3H12A, ZCCHC10, ZCCHC18, ZEB2, ZFP1, ZFP91, ZFR2, ZFYVE28, ZHX1, ZMAT5, ZMIZ1, ZNF133, ZNF142, ZNF18, ZNF20, ZNF296, ZNF317, ZNF318, ZNF319, ZNF335, ZNF365, ZNF385A, ZNF428, ZNF449, ZNF525, ZNF532, ZNF555, ZNF562, ZNF565, ZNF574, ZNF575, ZNF597, ZNF600, ZNF646, ZNF674, ZNF683, ZNF775, ZNF778, ZNF821, ZNF850, ZNF865, ZNRF3, ZSCAN2, ZSCAN20, ZSWIM8, ZW10, ZYX, ZZEF1
Column: pnas.2116427118.sd08.xlsx-Sheet1-Cluster_12

Paper: PMC8673586 (part 4 of 6)
